Paper: PMC6405920
Gene lists read by software from the paper's tables and supplementary files (Rummagene). Names were converted to human gene symbols, whatever the organism studied; row order is not kept.

Column: 41467_2019_8990_MOESM6_ESM.xlsx-Human_SLC_list-Symbol; 41467_2019_8990_MOESM7_ESM.xlsx-sheet1-Gene
Caption: carrier (SLC) transporters, which import nutrients and xenobiotic molecules into live cells including phagocytic process**2**  Supplementary Data 2
Genes (376): SLC10A1 SLC10A2 SLC10A3 SLC10A4 SLC10A5 SLC10A6 SLC10A7 SLC11A1 SLC11A2 SLC12A1 SLC12A2 SLC12A3 SLC12A4 SLC12A5 SLC12A6 SLC12A7 SLC12A8 SLC12A9 SLC13A1 SLC13A2 SLC13A3 SLC13A4 SLC13A5 SLC14A1 SLC14A2 SLC15A1 SLC15A2 SLC15A3 SLC15A4 SLC15A5 SLC16A1 SLC16A10 SLC16A11 SLC16A12 SLC16A13 SLC16A14 SLC16A2 SLC16A3 SLC16A4 SLC16A5 SLC16A6 SLC16A7 SLC16A8 SLC16A9 SLC17A1 SLC17A2 SLC17A3 SLC17A4 SLC17A5 SLC17A6 SLC17A7 SLC17A8 SLC17A9 SLC18A1 SLC18A2 SLC18A3 SLC18B1 SLC19A1 SLC19A2 SLC19A3 SLC1A1 SLC1A2 SLC1A3 SLC1A4 SLC1A5 SLC1A6 SLC1A7 SLC20A1 SLC20A2 SLC22A1 SLC22A10 SLC22A11 SLC22A12 SLC22A13 SLC22A14 SLC22A15 SLC22A16 SLC22A17 SLC22A2 SLC22A23 SLC22A24 SLC22A25 SLC22A3 SLC22A31 SLC22A4 SLC22A5 SLC22A6 SLC22A7 SLC22A8 SLC22A9 SLC23A1 SLC23A2 SLC23A3 SLC24A1 SLC24A2 SLC24A3 SLC24A4 SLC24A5 SLC25A1 SLC25A10 SLC25A11 SLC25A12 SLC25A13 SLC25A14 SLC25A15 SLC25A16 SLC25A17 SLC25A18 SLC25A19 SLC25A2 SLC25A20 SLC25A21 SLC25A22 SLC25A23 SLC25A24 SLC25A25 SLC25A26 SLC25A27 SLC25A28 SLC25A29 SLC25A3 SLC25A30 SLC25A31 SLC25A32 SLC25A33 SLC25A34 SLC25A35 SLC25A36 SLC25A37 SLC25A38 SLC25A39 SLC25A4 SLC25A40 SLC25A41 SLC25A42 SLC25A43 SLC25A44 SLC25A45 SLC25A46 SLC25A47 SLC25A48 SLC25A5 SLC25A51 SLC25A52 SLC25A53 SLC25A6 SLC26A1 SLC26A11 SLC26A2 SLC26A3 SLC26A4 SLC26A5 SLC26A6 SLC26A7 SLC26A8 SLC26A9 SLC27A1 SLC27A2 SLC27A3 SLC27A4 SLC27A5 SLC27A6 SLC28A1 SLC28A2 SLC28A3 SLC29A1 SLC29A2 SLC29A3 SLC29A4 SLC2A1 SLC2A10 SLC2A11 SLC2A12 SLC2A13 SLC2A14 SLC2A2 SLC2A3 SLC2A4 SLC2A5 SLC2A6 SLC2A7 SLC2A8 SLC2A9 SLC30A1 SLC30A10 SLC30A2 SLC30A3 SLC30A4 SLC30A5 SLC30A6 SLC30A7 SLC30A8 SLC30A9 SLC31A1 SLC31A2 SLC32A1 SLC33A1 SLC34A1 SLC34A2 SLC34A3 SLC35A1 SLC35A2 SLC35A3 SLC35A4 SLC35A5 SLC35B1 SLC35B2 SLC35B3 SLC35B4 SLC35C1 SLC35D1 SLC35D2 SLC35D3 SLC35E1 SLC35E2B SLC35E3 SLC35E4 SLC35F1 SLC35F2 SLC35F3 SLC35F4 SLC35F5 SLC35F6 SLC35G1 SLC35G2 SLC35G3 SLC35G4 SLC35G5 SLC35G6 SLC35H1 SLC36A1 SLC36A2 SLC36A3 SLC36A4 SLC37A1 SLC37A2 SLC37A3 SLC37A4 SLC38A1 SLC38A10 SLC38A11 SLC38A2 SLC38A3 SLC38A4 SLC38A5 SLC38A6 SLC38A7 SLC38A8 SLC38A9 SLC39A1 SLC39A10 SLC39A11 SLC39A12 SLC39A13 SLC39A14 SLC39A2 SLC39A3 SLC39A4 SLC39A5 SLC39A6 SLC39A7 SLC39A8 SLC39A9 SLC3A1 SLC3A2 SLC40A1 SLC41A1 SLC41A2 SLC41A3 SLC43A1 SLC43A2 SLC43A3 SLC44A1 SLC44A2 SLC44A3 SLC44A4 SLC44A5 SLC45A1 SLC45A2 SLC45A3 SLC45A4 SLC46A1 SLC46A2 SLC46A3 SLC47A1 SLC47A2 SLC48A1 SLC4A1 SLC4A10 SLC4A11 SLC4A2 SLC4A3 SLC4A4 SLC4A5 SLC4A7 SLC4A8 SLC4A9 SLC50A1 SLC51A SLC51B SLC52A1 SLC52A2 SLC52A3 SLC5A1 SLC5A10 SLC5A11 SLC5A12 SLC5A2 SLC5A3 SLC5A4 SLC5A5 SLC5A6 SLC5A7 SLC5A8 SLC5A9 SLC67A1 SLC6A1 SLC6A11 SLC6A12 SLC6A13 SLC6A14 SLC6A15 SLC6A16 SLC6A17 SLC6A18 SLC6A19 SLC6A2 SLC6A20 SLC6A3 SLC6A4 SLC6A5 SLC6A6 SLC6A7 SLC6A8 SLC6A9 SLC7A1 SLC7A10 SLC7A11 SLC7A13 SLC7A14 SLC7A2 SLC7A3 SLC7A4 SLC7A5 SLC7A6 SLC7A7 SLC7A8 SLC7A9 SLC8A1 SLC8A2 SLC8A3 SLC8B1 SLC9A1 SLC9A2 SLC9A3 SLC9A4 SLC9A5 SLC9A6 SLC9A7 SLC9A8 SLC9A9 SLC9B1 SLC9B2 SLC9C1 SLC9C2 SLCO1A2 SLCO1B1 SLCO1B3 SLCO1C1 SLCO2A1 SLCO2B1 SLCO3A1 SLCO4A1 SLCO4C1 SLCO5A1 SLCO6A1
